Paper: PMC8524958
Source: Rummagene, which extracts columns of genes from supplementary tables. Genes are given as human symbols even where the study used another organism, and not in the table's order.

Column: 12935_2021_2253_MOESM1_ESM.docx-0-Gene_Symbol
Caption: By searching miRDB, we observed seven target genes of miR-**1**  Additional file 1: TableS1. The 7 target genes of miR-1285-3p which score >95 in miRDB
Genes (7): AHI1, BTRC, DAB2IP, FMO5, SIKE1, TMEM41B, YTHDF1
